Source: Rummagene, which extracts columns of genes from supplementary tables. Genes are given as human symbols even where the study used another organism, and not in the table's order.

Genes (19): APMAP, APOA4, APOD, APOH, C1QA, C1RL, CCN5, CFHR1, CFHR2, CNDP1, F13B, FCN1, FCN2, IGFBP4, MASP1, MASP2, OAF, QPCT, XPNPEP1
Column: 12864_2019_Article_6089.nxml--Protein_symbol
Caption: For the human samples, of the 485 identified proteins, **3**  Down-regulated proteins, identified in aged of humanABCF2MMRN1CD14HEL-S-37ITGB1PF4APOA5PGLYRP2SERPINF2SERPINA10ITIH2AMBPHIST1H2AGVWFCOL6A3FETUBCPN1CPN2TUBA4ASERPINA4CLEC3BIGFALSHRGAPOFPLTPLOCIGHV3–49APOMS100SERPINA7SHBGPF4V1F12SERPINF1ITIH1

Genes (30): ANG, APCS, APMAP, APOD, APOH, C1QA, C1RL, C8A, C8G, CCN5, CFHR1, CFHR2, CFP, CNDP1, F13B, FCN1, FCN2, IGFBP4, LPA, LTF, LYZ, MASP1, MASP2, MPO, MST1, OAF, PCOLCE, QPCT, RARRES2, SFTPB
Column: 12864_2019_Article_6089.nxml--Gene_symbol

Genes (20): ACTB, AMBP, APOA5, APOF, APOM, CD14, CPN2, FETUB, H2BC21, HRG, ITIH1, ITIH2, MMRN1, PLTP, PROC, SERPINA10, SERPINF1, SERPINF2, SHBG, VWF
Column: 12864_2019_Article_6089.nxml--protein_symbol

Genes (32): ABCF2, AMBP, APOA5, APOF, APOM, CD14, CLEC3B, COL6A3, CPN1, CPN2, F12, FETUB, H2AC11, HRG, IGFALS, ITGB1, ITIH1, ITIH2, LCP1, MMRN1, PF4, PF4V1, PGLYRP2, PLTP, SERPINA10, SERPINA4, SERPINA7, SERPINF1, SERPINF2, SHBG, TUBA4A, VWF
Column: 12864_2019_Article_6089.nxml--gene_symbol

Paper: PMC6788010
